Paper: PMC9637171
Gene lists read by software from the paper's tables and supplementary files (Rummagene). Names were converted to human gene symbols, whatever the organism studied; row order is not kept.

Column: 41598_2022_22543_MOESM3_ESM.docx-0-GENE
Caption: impact on PFS from the first-line treatment (HR 3.40, 95% CI 1.11–10.46, p = 0.03**2**)  Supplementary Table 2
Genes (11): ARID1A, ATM, CDKN2A, CDKN2B, FGFR2, IDH1, MAP3K1, MTAP, PBRM1, PIK3CA, TP53

Column: 41598_2022_Article_22543.nxml--GENE
Caption: on concrete gene alterations, IDH1m patients showed higher mutation rate compared to IDH1wt in CDKN**2**  Genomic alterations in whole sample and according to the IDH1 statusCDKN2AARID1ACDKN2BPBRM1KRAS/NRSBAP1TP53FGFR2BRCA2PIK3CAATMMTAPMAP3K1MDM2IRS2MED12NOTCH2MUTYHPIK3C2BMCL1MLL2FGF19ERCC4DNMT3AZNF703GSZNF217ATRCCND1NBNCREBBPPTENKDM5CKDRNOTCH1APCNF1MAP3KI3TERTRAD21BRCA1ERRF1RNF43ESR1SNCAIPIGF1RGATA6ERBB4PTPN11IKBKESPENFGF3FGF4MSH3CICKMT2DTSC1FGFR4NOTCH3EGFRPOLD1ROS1ERBB3JAK3CDK6EPHB4ABL1MYCASXL1AXIN1PTCH1TSC2PARP2PDGFRBWHSC1L1PARP1RB1PIK3C2GMLLBRD4RETFLT3ALKHSD3B1PARK2CTN1MITFRICTORMSH6BCORNTRK1EPHA3DOT1LMDM4RAD54LRAF1
Genes (90): ABL1, ALK, APC, ARID1A, ASXL1, ATM, ATR, AXIN1, BAP1, BCOR, BRCA1, BRCA2, BRD4, CCND1, CDK6, CDKN2A, CDKN2B, CIC, CREBBP, DNMT3A, DOT1L, EGFR, EPHA3, EPHB4, ERBB3, ERBB4, ERCC4, ESR1, FGF19, FGF3, FGF4, FGFR2, FGFR4, FLT3, GATA6, HSD3B1, IGF1R, IKBKE, IRS2, JAK3, KDM5C, KDR, KMT2A, KMT2D, MAP3K1, MCL1, MDM2, MDM4, MED12, MITF, MSH3, MSH6, MTAP, MUTYH, MYC, NBN, NF1, NOTCH1, NOTCH2, NOTCH3, NSD3, NTRK1, PARP1, PARP2, PBRM1, PDGFRB, PIK3C2B, PIK3C2G, PIK3CA, POLD1, PRKN, PTCH1, PTEN, PTPN11, RAD21, RAD54L, RAF1, RB1, RET, RICTOR, RNF43, ROS1, SNCAIP, SPEN, TERT, TP53, TSC1, TSC2, ZNF217, ZNF703
